Paper: PMC12102021
Gene lists read by software from the paper's tables and supplementary files (Rummagene). Names were converted to human gene symbols, whatever the organism studied; row order is not kept.

Column: 12672_2025_2560_MOESM4_ESM.docx-1-Gene
Genes (9): DLC1 MMP19 TBXA2R RGS3 AOC3 ACVRL1 TGM2 TIMP3 TCF21
